Paper: PMC9597125
Gene lists read by software from the paper's tables and supplementary files (Rummagene). Names were converted to human gene symbols, whatever the organism studied; row order is not kept.

Column: mmc1.docx-0-Gene
Genes (14): ACACA ACSL1 CCND1 CDK1 FABP4 FASN GAPDH GPNMB LPL PCNA PLIN2 SCAP SCD SREBF1
